Source: Rummagene, which extracts columns of genes from supplementary tables. Genes are given as human symbols even where the study used another organism, and not in the table's order.

Genes (12): MYOD1, PAX4, REPIN1, ZEB1, FOXO4, HSF1, VSX2, MAZ, LEF1, SP1, PAX2, ELSPBP1
Column: medscimonit-24-503.nxml--TF
Caption: TFs regulating potential target genes were identified, and the top 10 are shown in **Table 4**  The top 10 TFs targeting more than five genesSP1LEF1MAZAP4PAX4TAL1ALPHAE47AREB6HSF1MYODRP58TAL1BETAITF2PAX2CHX10FOXO4E12

Paper: PMC5791419
